Paper: PMC9271168
Source: Rummagene, which extracts columns of genes from supplementary tables. Genes are given as human symbols even where the study used another organism, and not in the table's order.

Column: pnas.2111262119.sd02.xlsx-2A-PROTID
Genes (475): CTNNA1, PSMD12, LARP4, PRRC2C, OAT, TAB1, UBA52, POLDIP3, HNRNPA1, TUBB, LIMA1, MCM3, CPSF7, PDHA1, HAPSTR1, FEN1, PUF60, PHGDH, RFC1, HSP90AA1, ZW10, SMC3, ATXN2, U2SURP, MRM3, LETM1, ACTR10, HNRNPL, SRRT, SUN2, XPO5, MAP4, FUBP1, BAG6, CKB, IQGAP1, PSMC3, SF3B2, EIF4G3, KRT6B, NAP1L1, CPSF6, TRIM28, PPP2R1A, HSP90B1, RPS18, RANBP10, KHSRP, KTN1, ACTG1, SLC3A2, EIF3F, KRT9, ALDH1B1, ACTN1, RPS16, TFIP11, EPRS1, EEF1G, CUL4B, HDX, MRPS27, USP39, EIF2S3, SMARCE1, TUBB4A, RBM10, HNRNPH1, ACTR3, PTBP1, PARP1, DNAJC10, STIP1, LARP1, XRCC6, CHERP, SCYL2, EIF5B, RRP1B, PDIA6, IPO4, ZRANB2, TOMM70, RRBP1, EZR, EIF4G2, RPL12, HADHA, MCM2, EIF3I, PRPF6, PRPF31, SMC1A, SNRPB2, PCBP1, RPS2, FUS, AIFM1, PRRC2A, EIF3H, PRMT5, CNP, P4HB, EEF1D, CNOT1, RIF1, MAP3K7, AP1B1, TMEM214, SRSF4, MARCKS, SUB1, HLTF, DNAJA2, PSMC6, SF1, POLR1G, HNRNPR, ENO1, LARP4B, THRAP3, TXLNA, RAVER1, CCAR1, RBBP4, GRSF1, KPNA6, SATB2, SF3A3, VPS35, EIF5, ATAD3A, NCAPG, TCP1, PRKCSH, RBM14, USP9X, MYBBP1A, IGF2BP3, PRSS1, RIOK1, DOCK7, PRPSAP2, SNRPB, PUS7, PSMC4, ARMC8, UFL1, LONP1, KARS1, EIF3B, WDR77, SMC2, VIM, AKAP12, STOML2, DBN1, YWHAZ, CCNK, GCN1, JUP, TNRC6B, PSMD7, RPS10, RPS3A, API5, GANAB, PSPC1, LRRC47, PABPC1, CCT8, DDX6, MATR3, IPO9, HSPA4, NCAPD2, HDAC1, PDCD6IP, GOLGA3, ADSL, ACTR1A, KPNA2, CCT2, DDX3X, EIF3J, CKAP5, RCC1, DDX1, CANX, HTATSF1, HNRNPAB, ST13, PRKAR1A, ACAP2, RBM4, DYNC1LI1, TSLIG3A, XPO1, PRKDC, MAT2A, GTF2I, FASN, CAPRIN1, PABPN1, SRP72, LRRFIP1, ZYX, ZC3H11A, ANAPC7, RPS26, SYMPK, GPS1, HSP90AB1, CCT3, KPNA1, GIGYF2, SRSF6, CAP1, EEF1A1, TUBG1, ERO1A, SRRM2, IMMT, PROSER1, EIF3G, TXNDC5, SF3A2, YBX1, KPNB1, PLS3, LAP3, NPM1, PSMD2, UBAP2L, GLUD2, HNRNPUL1, ATXN2L, PSMD13, GATAD2B, ACTN4, DEK, FH, RPL4, USP15, IPO7, PSMD1, MTHFD1L, COPG1, TUBB4B, EIF3A, IGF2BP1, VCP, YARS1, HUWE1, TRIM21, EIF3M, ADRM1, PTCD3, SLAIN2, CAMSAP3, LUC7L2, TAB2, NUCLEOLIN, IPO5, ILF2, HNRNPM, EIF3E, TNPO1, HSPH1, H2AC4, TSLIG3B, ILF3, DCTN1, CTTN, RAP1GDS1, EEF2, HYOU1, MOGS, SRRM1, TUBA1B, TAF4, ROCK1, HSPA4L, TNPO3, SND1, TLN1, KIF5B, PRRC2B, HSPA1A, DRG1, SLC4A1AP, HSPA9, EIF4B, HEATR5B, SART3, ANKFY1, FARSA, NASP, ASCC2, COPS3, SF3A1, CCT4, IPO11, DLAT, MTHFD1, PSMD11, AP2B1, SHMT2, WDR26, TET2, EPB41L2, EIF2S2, GATAD2A, CTNNB1, RUVBL1, HDLBP, HSPA5, SFPQ, MTA1, MYH9, PRPSAP1, LRPPRC, DDX21, YTHDF2, HNRNPD, TPR, IPO8, NMT1, CLASP2, BYSL, EIF3D, IVNS1ABP, RBMXL1, NUSAP1, RARS1, OTUD4, IRS4, CSE1L, ATP5F1B, PA2G4, EIF4G1, HSPA8, RPS5, RANGAP1, NSUN2, EIF4A1, RPSA, MYH10, PGM1, ALB, SNRPD3, GPI, OGT, PSMD6, DNAJA1, YWHAE, XRCC5, SF3B4, EIF3L, CCAR2, CSNK2A1, HADHB, RBBP7, MCM7, HNRNPC, LMNB1, PABPC4, FLNB, KRT1, GDI2, CKAP4, PPM1G, ALDOA, PSMD3, HSPD1, DCTN2, RPLP0, CCT7, KRT10, IMPDH2, PRC1, SF3B1, PHF6, KRT2, ADD1, MTDH, ENAH, FARSB, UQCRC2, STAU1, USP7, FRYL, MGA, DDX17, SPTBN2, MCM4, PRPS1, TCOF1, UBA1, BCLAF1, SRP68, TMPO, SPTBN1, OBI1, RPS25, P3H1, SPTAN1, NAA15, USO1, RRP1, FLNA, MAGED2, TAB3, SART1, ATXN10, PEX14, CCT6A, DIAPH1, PAXBP1, U2AF2, DNAJC7, USP14, DDX5, RPS3, SSB, RANBP9, NACA, PPM1B, GAPDH, EDC4, TUBB2A, CEP350, LAMP2, HNRNPK, TUBA1A, EWSR1, NOLC1, RTCB, NELFA, SERBP1, PDCD4, CCDC88A, KRT16, ALDH18A1, UQCRC1, TUBB6, ZC3H15, NONO, G3BP1, G3BP2, DHX30, CAND1, MTA2, GNL3, RPS19, HNRNPA2B1, MAP1B, ACAT1, NELFB, ATIC, RACK1, PDIA3, EIF3C, CS, PSMC1, PCBP2, FASTKD4, ATP5F1A, CCT5, BSG, PGK1, TACC3, NCBP1, PSMC5, WTAP

Column: pnas.2111262119.sd02.xlsx-2A-GENE
Genes (470): PSMC6, HLTF, EIF3E, SRSF6, RBBP7, CTNNB1, EIF3F, FH, AIFM1, HNRNPUL1, PRPS1, PEX14, CAP1, MRM3, SRSF4, SUB1, GAPDH, VPS35, PHF6, HSP90AA1, PRRC2C, SLC3A2, MAP4, RPS2, TNRC6B, SMC2, TSLIG3A, PCBP1, YTHDF2, TUBA1A, RAVER1, TUBA1B, YBX1, MTHFD1L, UBA52, HNRNPA2B1, USO1, SHMT2, HSPA9, MOGS, RIF1, EZR, ASCC2, MRPS27, MATR3, AP2B1, SMC3, DOCK7, FUS, TUBG1, SLC4A1AP, TPR, CEP350, CUL4B, CAND1, IPO7, IMPDH2, GIGYF2, BAG6, EWSR1, PRKCSH, HADHA, PDIA3, SUN2, STOML2, CNOT1, LRRC47, EIF5, ACTR3, GOLGA3, CKAP4, HSP90AB1, MTA2, CTTN, EIF3A, WDR26, EIF4G2, TET2, PRRC2B, EIF2S2, TUBB4A, NASP, PUS7, KPNA1, LIMA1, POLR1G, RPS25, SF3B1, NCAPD2, LAP3, SF3B4, SRP72, RANGAP1, IQGAP1, MAGED2, FASN, KRT2, CCDC88A, OBI1, ENAH, G3BP2, IGF2BP3, IPO11, EIF3C, SF3A3, COPS3, HNRNPAB, ADD1, KTN1, SRRM1, CCNK, PABPC1, NMT1, TCOF1, NACA, ATIC, HAPSTR1, PHGDH, PSMD3, NCBP1, ACTR10, SRRM2, CCT3, SPTBN1, EEF1D, PRPSAP1, NELFA, KRT10, TLN1, SSB, SPTBN2, BYSL, ALDOA, EIF2S3, DYNC1LI1, EIF3B, HSPH1, PSMC4, TAB2, RBM4, RCC1, DLAT, PSMC3, USP9X, MCM4, PPM1B, OTUD4, NCAPG, RPS5, HTATSF1, XRCC5, RPL12, EIF3M, SF1, EPRS1, SERBP1, ACTN4, HDAC1, MAP3K7, FLNA, PTCD3, ERO1A, ARMC8, LMNB1, PA2G4, NUSAP1, TUBB4B, ZW10, HDLBP, LONP1, WDR77, HDX, TOMM70, PDCD4, PRPF6, HSPD1, GATAD2A, EEF1G, GDI2, MYH10, DDX17, ILF2, SRRT, HNRNPA1, MCM2, GPI, PGK1, FRYL, TUBB, GNL3, HADHB, EDC4, CNP, NAA15, ALDH1B1, CCT4, RACK1, YWHAZ, SART1, CLASP2, HNRNPD, RPS18, SMC1A, RBM10, ST13, CCT5, CAMSAP3, FARSA, PTBP1, G3BP1, CANX, STIP1, OAT, RBMXL1, RPSA, TACC3, USP15, ATXN10, PSMD6, WTAP, UBA1, ANKFY1, LARP4, MARCKS, GCN1, ATP5F1B, PABPN1, DDX5, DDX21, USP39, RPL4, EIF3I, CTNNA1, RFC1, YARS1, ACTN1, MGA, TAB3, RARS1, PRSS1, TXLNA, RPS16, KRT6B, MAT2A, GPS1, EIF4G3, PDIA6, EIF3G, RIOK1, DNAJA2, PUF60, GANAB, RRP1B, OGT, TRIM28, DNAJA1, DNAJC10, IGF2BP1, AP1B1, SNRPB2, ATXN2, RPS3A, KPNA2, PSMD1, KRT9, PRPF31, IPO8, PSPC1, SRP68, ATXN2L, TFIP11, DHX30, DNAJC7, UQCRC2, EIF4B, TCP1, USP14, PROSER1, EIF5B, PRPSAP2, ANAPC7, PRKDC, KPNA6, MYH9, P3H1, TRIM21, HNRNPM, USP7, RRP1, CCT7, CCAR1, EEF2, DBN1, TNPO3, ATP5F1A, HSPA8, HNRNPH1, FLNB, IVNS1ABP, TSLIG3B, PSMC1, RPS10, PSMC5, PGM1, GATAD2B, DEK, RANBP10, TUBB2A, SF3A1, SND1, VCP, TXNDC5, MTHFD1, EIF3L, SF3A2, HUWE1, RANBP9, TNPO1, MCM7, NAP1L1, SYMPK, LARP4B, COPG1, CCT6A, XPO1, PCBP2, PAXBP1, CPSF6, PPM1G, CPSF7, NUCLEOLIN, KHSRP, CCT2, KIF5B, HSPA4, RPS19, ZYX, U2AF2, ZC3H11A, PSMD13, RBBP4, UFL1, CSE1L, CAPRIN1, KARS1, PPP2R1A, ALB, RPS26, MAP1B, EIF3H, FASTKD4, PSMD7, TMPO, PLS3, ZC3H15, BCLAF1, IMMT, SLAIN2, IRS4, DDX6, GTF2I, HSPA4L, CCT8, PRRC2A, HEATR5B, UQCRC1, HNRNPL, PARP1, XPO5, HNRNPK, EPB41L2, MTA1, ALDH18A1, RPS3, LARP1, DCTN1, PSMD11, HSPA5, PSMD12, ACTR1A, SATB2, RRBP1, HNRNPR, ATAD3A, CKB, JUP, CCAR2, FUBP1, KPNB1, ZRANB2, FEN1, YWHAE, LRPPRC, ILF3, NONO, PABPC4, P4HB, POLDIP3, FARSB, PRKAR1A, PSMD2, U2SURP, PRMT5, PRC1, CSNK2A1, SFPQ, PDHA1, STAU1, TMEM214, SMARCE1, AKAP12, VIM, TAB1, PDCD6IP, HSP90B1, IPO4, ACAP2, CHERP, LAMP2, NELFB, ADSL, MTDH, HYOU1, GLUD2, EIF4A1, DRG1, SNRPB, CS, SART3, EIF4G1, RAP1GDS1, UBAP2L, NOLC1, SNRPD3, ADRM1, MCM3, DDX1, DCTN2, IPO9, SF3B2, TAF4, IPO5, DDX3X, ACAT1, EIF3J, DIAPH1, GRSF1, SCYL2, NPM1, EIF3D, RUVBL1, NSUN2, RPLP0, API5, EEF1A1, TUBB6, ROCK1, LRRFIP1, BSG, RTCB, HNRNPC, MYBBP1A, CKAP5, LETM1, ENO1, KRT1, XRCC6, SPTAN1, KRT16, THRAP3

Column: pnas.2111262119.sd02.xlsx-2B-Gene
Genes (767): BRAT1, RPL27A, LETM1, SUMO2, HSP90AA1, SART1, KTN1, PSPC1, SMARCA4, RPLP0, PGK1, GRSF1, RPS10, FEN1, MTR, LAP3, NAMPT, GOT2, UBA52, PNPT1, DDX5, RBBP7, ACLY, ROCK2, PSMD1, ADD1, RFC3, TAF4, NOC2L, RPL23A, AKAP12, CHTOP, DDX54, H3C15, GCN1, HSDL2, SLC25A5, FASN, RTCB, SLC16A1, UBE2O, HSPA9, NOL6, HDAC2, PYGL, SF3B1, CENPF, OBI1, SRP68, RNF20, RPL9, HNRNPA3, LDHA, EIF4G1, LMNB1, CDC5L, GATAD2B, AARS1, H2BC11, VDAC2, POGZ, NONO, SMC1A, NPLOC4, WAPL, RSL1D1, PSMB5, SCYL2, NCSTN, SRSF3, P3H1, AKAP11, DDX24, TOP2A, DEK, PCBP1, SLC25A6, TARDBP, DCD, ACAT1, EIF5A, HSPD1, TPR, ILF3, TOMM22, CD276, NOP2, JUP, GTF2F1, HNRNPDL, PMPCA, IPO4, POLR3A, RGPD8, PDCD11, RANBP2, TUBB, BOP1, API5, HTATSF1, HNRNPA2B1, KHSRP, CTNNBL1, YARS1, FH, NUP98, RPL26L1, H3-3A, ZYX, SNRNP200, MAGED2, TXLNA, MIF, MCM7, TCOF1, DHX30, PTBP1, HECTD1, SF3B2, MAT2A, MCM3, EIF3D, ACO2, DDX1, PRDX6, PSMD2, DDX39B, ITGB1, NASP, PMPCB, SUMO1, NUP160, ADSL, HNRNPA1, DHX15, ANXA2, VDAC3, CTNND1, NME2, BAZ1B, ETF1, CCAR2, PDHA1, PRPF6, SSRP1, RUVBL1, ATP1A1, LONP1, ZC3H11A, PEX14, CA2, RPL27, URB2, MDH2, SUPT16H, RPL13A, USP14, MCM2, ALDH18A1, HRNR, XPO1, DOCK4, MTA1, GATAD2A, THOC5, ATP2A2, PI4KA, ACTR3, EIF4B, BASP1, H4C1, KIF5B, PDCD6IP, EIF2S3, STOML2, BRD2, THOP1, RPS2, TUFM, DNAJC7, PUF60, USO1, LMNA, PHB1, SH3GL1, UTP18, SCAF8, IGF2BP1, CCT6A, G3BP1, EPRS1, STT3A, HEATR1, EZR, YWHAB, SPIN1, NOP58, EIF3C, RARS1, NUP93, DFFA, SLC7A5, KPNB1, MCM6, NUCLEOLIN, PRMT5, RAD23B, MYH9, GTF2I, RRP1, PPM1G, PRKCSH, ATIC, DCTN1, PDIA6, MYH10, NUMA1, RPS25, ADAR, ARF3, NPM1, PABPN1, CCT4, CAMSAP3, DLD, GIGYF2, FUS, SF3A2, EIF4A1, MGA, H1-2, GANAB, MACROH2A1, KDM5B, MSH6, TOP1, RPS15A, HSPA5, HCFC1, CEBPZ, EEF1A1, GNL3, BCLAF1, HNRNPD, H2BC5, PRRC2C, NOP14, EIF5B, ILF2, MDC1, HACD3, RPS16, LUC7L2, UBQLN1, NOTCH2, KARS1, ACBD3, DDB1, CFL1, VCP, TOMM70, FUBP1, PLEC, ALB, DDRGK1, TOP2B, HMGN2, STAU1, IDH2, HNRNPR, KPNA2, DDX17, HNRNPA0, LYAR, SARNP, SEC61A1, CTNNB1, PCNA, NPEPPS, MRPL38, NAT10, SNX1, NUP188, HYOU1, LBR, TCP1, EIF4A3, CPSF2, SLC1A5, RPL7, DSP, UBTF, GEMIN5, HMGB1, RPL21, FLG2, SERBP1, CDK5RAP2, COPB2, ACTN4, TARS1, HDX, H2BC12, SF3A3, HDLBP, RPL15, RIF1, NOLC1, SAFB, SETSIP, PITPNB, TRIP12, LARP1, ASNS, PLIN3, ACTR1A, RPN1, XRCC6, FANCI, DCTN2, DNMT1, TRIM28, ZC3H14, MSH2, RBM4, PSMC6, SUGP2, RPS24, NUP62, NCBP1, TELO2, STK38, PAICS, SEL1L, NUP214, SLC3A2, HNRNPAB, G3BP2, RBL1, WDR36, MATR3, CCT2, ATAD3A, H2AJ, XRN2, DSG1, PRKDC, ACTG1, RBM39, EEA1, SUPT6H, RPS3A, DAZAP1, ATXN2L, RBM10, U2AF2, OAT, PDIA4, RBMX, DDX3X, OGA, PPIB, MCM4, DARS1, UMPS, U2AF1, LDHB, AMOT, TBL3, THOC2, LRRFIP1, RPL24, ERO1A, STX12, HSP90B1, ENO1, ATXN10, IPO7, DAD1, ZFR, UBE3A, KPNA6, UTP20, RBM28, CALD1, CAP1, ZC3HAV1, PIP5K1C, SRRT, RBM25, MTA2, RPL7A, NXF1, FTSJ3, CLASP2, NVL, EIF5, SF3B3, SMARCC1, HSPH1, SF3A1, TUBA1B, LARS1, BMS1, TXNDC5, RPN2, CKAP5, STIP1, ME2, RPL35, ANXA11, SRRM2, RUVBL2, DYNC1H1, ALYREF, CPSF6, RPS20, BAG6, IQGAP1, CLIP1, EXOSC10, PGD, GART, CNOT1, TMPO, HNRNPF, PKM, HUWE1, USP5, H2AZ2, GLOD4, NUP133, SNRPD1, AQR, FUBP3, HNRNPL, UTP14A, CCAR1, CHD4, PSMD11, PSMD12, RPS8, CCT7, HNRNPH1, SPTAN1, NAP1L1, UBB, PFN1, PHGDH, RPL10A, PSMC3, POLR2A, PNN, RBM12, PSAT1, RPL11, SLAIN2, PRSS1, TTLL12, SHMT2, RPL19, CYCS, NUP107, HNRNPU, RPL12, HNRNPUL1, RPS27, RAN, DLAT, CCDC86, EEF1D, PABPC1, TCAF1, SSB, CAD, CKMT1A, ACADM, PSMD4, DDX47, POLDIP3, RPL13, HADHB, AHNAK, DSC1, RBM14, EFTUD2, TOR1AIP1, SLC25A24, TSC2, BAG3, POLR2B, SPTBN1, YLPM1, AHCTF1, CLTC, ABCF1, CALR, PSIP1, LRRC47, UTRN, MYBBP1A, FKBP3, PRPF31, KPNA1, IMPDH2, FBL, NSF, RRP1B, HNRNPUL2, LRPPRC, RPL22, BSG, ANXA6, TUBB4B, RPS7, MAP4, COPS3, ACIN1, PBRM1, TUBA1A, EIF3A, OFD1, SUMO3, TXLNG, HGS, HM13, EEF2, LAS1L, DLST, WDR3, RRM1, NUP205, CCT3, PCBP2, STK38L, PRPF40A, COPG1, SND1, LRRC40, DDX50, GLUD1, ODR4, RPL18A, FLNB, RPS18, EEF1G, ENAH, SNX2, NAA25, ATP5F1A, NEFL, DBN1, CDC37, PGAM1, TFRC, OLA1, CAP2, UBA6, LARP4, AHCY, SRRM1, RPL14, SF1, H1-4, SLC39A14, UQCRC1, THRAP3, MYH14, SFPQ, GDI2, EIF3F, NUP153, PHB2, DNTTIP2, GMPS, POLR1A, RPL3, ALDH2, EPB41L2, PSMC1, POLR1G, STAG2, BLM, YTHDF2, NUP155, NEDD8, CTPS1, DDX18, IGF2BP2, NCAPG, RPL35A, RNPEP, SRSF6, HNRNPC, DSG2, AP1B1, AATF, RPS11, XRCC5, SMC4, LRRC59, RACK1, GPI, CTCF, MARCKSL1, PSMD7, CSTF3, RCC2, CTNNA1, RPL18, HNRNPM, HSPA4, TPM4, ADNP, UBAP2, ANKRD17, YBX1, PRSS3, HDGFL2, PWP2, UBAP2L, IDH1, FANCD2, EWSR1, RPSA, LIG3, PPP2R1A, CNP, THOC1, CANX, PDIA3, RANBP1, ST13, REST, CUL1, VIM, MTHFD1, KIF11, RPS5, PSMC5, KPRP, NACA, MAGED1, RPL23, BCAS2, SCFD1, HSP90AB1, DIS3, RPL28, PABPC4, RRP9, ATP5F1B, SMARCA5, NKRF, LMNB2, IARS1, TP53BP1, VCL, ZMYM4, ALDOA, PRDX1, GAPDH, CCDC88A, UQCRC2, NEFM, CS, CCT5, RAD50, BCAP31, TNPO1, TP53, CKAP4, PPIA, SYMPK, RRBP1, RCC1, TARS2, RPS4X, GTPBP4, MKI67, MED23, DHX9, PPM1B, P4HB, ACTN1, HADHA, PRPF8, NDUFS1, TKT, WDR43, CEP170, SERPINH1, CAPRIN1, U2SURP, H2AX, UBE2L3, NOP56, ATAD3B, EIF4G2, PRPF19, CSE1L, CLINT1, SDHA, RPS6, PSMA4, MSN, SART3, CSTF2, MARCKS, RPS3, TPI1, RPL6, TRAP1, IRS4, RPL4, RANGAP1, IARS2, RPS9, URB1, WARS1, TMSB4X, SMC3, RAD21, FARSA, SRSF4, NCAPD2, SYNCRIP, AK2, HSPA8, MDN1, YWHAE, TPX2, GLA, RPS14, ALDH1B1, HNRNPK, RAB10, RPL5, HSPA1A, SPART, VDAC1, NSUN2, HK1, PLS3, SNW1, CAND1, MAP1B, LIMA1, RTF1, TUBB2B, IMMT, UBA1, DDX21, CCT8, FKBP4, IGF2BP3, TLN1, IPO5, SMC2, PARP1, PDCD4, CKB, YWHAZ, RPL8, VPS35, ESYT1, RPL34

Column: pnas.2111262119.sd02.xlsx-2C-Gene_names
Genes (215): PSMD2, KIF11, RPL10A, HSD17B10, SNRPD3, GSTP1, KPNA2, IPO5, SLC25A5, ACAT1, DHX9, HUWE1, EIF4G1, CCT8, TTN, CAND1, FLNB, PRPF8, HSPA5, RPSA, RPS25, SDHA, EEF1D, RPS29, VARS1, HAPSTR1, RPS23, SF3A1, RYR2, YWHAZ, SLC25A6, RPS3, SHMT2, SMC2, RPS5, SPTBN1, MCM6, PFN1, SRRM2, SERBP1, EEF1B2, HSPA9, EFTUD2, SNRNP200, IARS1, EEF1G, PHB1, PPP2R1A, HSP90B1, CKAP4, MCM7, MYBBP1A, DNAJC19, PHB2, ATAD3A, MCM3, TKT, TPI1, CLTC, EPRS1, PSMD1, GAPDH, RANBP2, FARSA, RPS16, HNRNPA2B1, MTHFD1, MDH2, RPS11, TLN1, CCAR2, PRKDC, CCT7, CAD, RPS18, JUP, CBS, RRBP1, RPL29, RPL4, MIF, RPS2, RPS14, FLNA, CCT6A, RPS19, ACLY, PAICS, FH, CCT4, HNRNPM, EEF2, CS, SF3B3, UGGT1, HNRNPL, EIF3B, NASP, LARP1, HPRT1, PARP1, DDB1, PKM, LDHA, RPS20, RPL19, IQGAP1, GTF2I, KPNB1, PHGDH, AGK, GCN1, ALDOA, CKB, PDIA6, TCP1, RPS10, EDC4, BAG6, RPS17, HSP90AB1, HSPD1, HSD17B4, RPL13, IMMT, RPL23, RPS4X, HSPA4, VDAC2, RPS12, CAPZA1, SNRPD2, ATP5PB, LBR, MYH9, TXNDC5, H1-0, DYNC1LI1, SPTAN1, ERP29, COPB1, ATP2A2, GART, IRS4, CARMIL1, GATD3, KHSRP, CCT5, NDUFS1, FAU, RPL11, COPG2, ENO1, SPTBN2, HNRNPU, TBC1D4, SMC4, DST, ATP5F1A, MAP4, NCAPG, SSBP1, CCT2, CSE1L, XPO1, DYNC1H1, RPL27A, DIAPH1, TCOF1, CFL1, GLUD1, NCAPD2, RPS3A, DLAT, RPN1, CCT3, RPL12, PCBP1, TUFM, DCTN1, CLTCL1, IPO7, GOT2, NPM1, HNRNPD, RPS6, NUP210, PTBP1, SLC3A2, KTN1, MYH10, ATP5F1B, USO1, H1-2, ATP5PO, SF3B1, VCP, LRPPRC, HNRNPK, UBA1, TPR, HSP90AA1, UTRN, AIMP2, NUCLEOLIN, CNOT1, FASN, HSPE1, RPS8, AMOT, SLC25A3, PPIA, LARS1, SLC16A1, LDHB

Column: pnas.2111262119.sd01.xlsx-1A-Source
Genes (21): ATF4, ATG5, HSF2, HIF1A, ARNT, XBP1, ERN1, ATF5, ATF3, ATM, EIF2AK2, TP53, EIF2AK1, ATG7, EPAS1, ATF6, HSF1, NFE2L2, KEAP1, EIF2AK3, EIF2AK4

Column: pnas.2111262119.sd01.xlsx-1A-Target
Genes (160): TXNRD1, PDCD10, TRIO, NRP1, ATG10, ATG7, PPP1R15B, ACTR3, DDX31, RPL37, ASPHD2, TP53BP1, DCLRE1B, NR2C2AP, ATG12, SYVN1, MEF2C, NFKB1, SLC38A2, ATF4, ARHGAP45, CNOT2, TERF1, PPM1D, MRPS18A, ELMOD2, ATP2C1, CHEK2, TRABD2A, WDR89, CREB1, SPRED2, ZWILCH, VCL, EIF2AK4, SSR2, CANX, GCN1, CSNK2A2, ARHGAP35, RB1CC1, CCDC134, NUCLEOLIN, NF2, ARNT, IRF4, RRS1, FRS2, WWTR1, USP28, ALG6, ATG5, CUL3, NFE2L2, COX6B1, RNGTT, NAGK, TAMM41, NARS1, ATG3, DDIT4, PIGT, TSC2, MDM4, UBE2K, NTRK1, PET117, CDKN1A, SYT14, TMEM237, PTPN14, ARPC3, BRD7, CEBPG, VCX3A, FNDC3B, ASNS, MAP4K4, BRAP, MAFK, TMEM106C, ERN1, HSF1, RBM15, GNB1, BCAR1, CCDC6, PIM2, NF1, FERMT2, PDIA3, DNAJC3, EGLN1, MTOR, TAOK1, SOX10, MSH2, MCMBP, PC, RPS3, ADM2, TP53, ATG101, ADD1, PLXNA1, TSC1, LYZ, PRDM1, SFTPB, MANF, TCF3, ADAT2, ITPRIPL2, POU2AF1, VHL, TENT5C, EPAS1, LARGE1, EPHA2, HAPSTR1, SLC39A10, ATG16L1, MN1, CFAP20, HSF2, DLG5, PAK1IP1, TBC1D7, PCGF5, ADPGK, PSMA4, PEF1, KIRREL1, XBP1, LONP1, RPL22, USP7, KRR1, AMOTL2, JUN, NPRL2, POLR2J, CENPF, ILK, M1AP, PPM1G, YPEL3, DHX58, ALG8, XPO7, KEAP1, CDK18, ATM, VAMP8, HERPUD1, CPM, GPX8, HIF1A, WDR83, GOT2

Column: pnas.2111262119.sd01.xlsx-1B-Unnamed_0
Genes (145): PIGT, NR2C2AP, LYZ, IRF4, ILK, DLG5, CFAP20, CCDC134, PAK1IP1, ACTR3, SOX10, BCAR1, TMEM106C, SFTPB, MANF, NRP1, NF2, TENT5C, SYT14, PLXNA1, SSR2, TXNRD1, NTRK1, MCMBP, ELMOD2, ATG3, PDIA3, NPRL2, MN1, PET117, POLR2J, COX6B1, YPEL3, ADM2, CANX, BRAP, USP28, XPO7, PC, KRR1, WWTR1, CUL3, GCN1, NAGK, CDKN1A, NFKB1, MSH2, DNAJC3, SLC38A2, BRD7, CREB1, GNB1, VAMP8, DDIT4, ADAT2, AMOTL2, RPS3, PPP1R15B, VCX3A, CDK18, PCGF5, ATG16L1, MTOR, UBE2K, FRS2, EGLN1, DHX58, DCLRE1B, PIM2, ATG101, RPL37, CCDC6, PTPN14, ARPC3, GPX8, ZWILCH, VHL, CNOT2, USP7, TAOK1, HAPSTR1, CSNK2A2, FNDC3B, TRIO, RPL22, ITPRIPL2, ASNS, NARS1, TERF1, GOT2, TRABD2A, VCL, MDM4, MEF2C, TAMM41, NF1, PRDM1, ARHGAP45, MRPS18A, TSC1, PSMA4, POU2AF1, FERMT2, SPRED2, SYVN1, TCF3, ADD1, HERPUD1, LONP1, RRS1, ATG10, ADPGK, TSC2, CEBPG, LARGE1, RNGTT, TP53BP1, ATP2C1, WDR89, ALG8, RBM15, TBC1D7, KIRREL1, EPHA2, PDCD10, PPM1G, ATG12, CENPF, ALG6, ASPHD2, NUCLEOLIN, TMEM237, JUN, SLC39A10, MAFK, ARHGAP35, DDX31, MAP4K4, CPM, CHEK2, PEF1, M1AP, WDR83, PPM1D, RB1CC1
